Gene lists read by software from the paper's tables and supplementary files (Rummagene). Names were converted to human gene symbols, whatever the organism studied; row order is not kept.

Genes (340): CEACAM1, PPOX, CCL8, NTS, NPPB, CGA, IL15, FGF6, NGFR, CD70, GH2, EDN2, CD44, IFNA6, CD34, SELP, LTA, WNT7A, CXCL9, C3, C5, POMC, ENTPD1, ENHO, RYK, NPB, NPW, DLL3, DLL1, LILRB4, SEMA4D, IFNA21, MAFA, NPVF, EFNA3, CSF1, NCR3, ICAM1, LEP, NMS, RSPO3, DSG1, JAG1, HLA-C, EPHA7, KDR, SCGB3A1, IL6, APLN, LEFTY2, BMP7, XCL2, DLK1, NRG3, NPR1, EFNA1, BMP4, CCL27, GHRH, TNFSF8, IFNA16, GALP, KIR3DL2, ACKR2, NRP1, CCL7, VEGFD, CD99, F11R, NTRK1, HGF, FGF2, OSTN, GDF15, HCRT, INSR, KITLG, EFNB1, ADCYAP1, CXCL6, RSPO1, IFNA7, SELL, CXCR1, SEMA3E, RSPO4, GDF3, IFNA8, INS, PPBP, ADRB2, EDA, FZD1, BMP6, PVR, FGF7, SEMA6D, PDF, FASLG, SPN, WNT2, FGF8, IGF1R, SORT1, WNT3A, FSHB, BMP10, SEMA4C, PSAP, CCL21, ALCAM, TNFSF9, RSPO2, CD28, CCL26, IFNA5, PROKR2, CD48, EGFR, KISS1, AGT, THPO, RIF1, PDGFA, NGF, EPGN, PPY, WNT2B, GDF10, AMH, GDF6, CD52, TNFRSF1A, L1CAM, ADM, BMP15, NPPA, TNFSF10, JAM3, GDF11, LTBR, GCG, GRN, IL24, TGFB2, TNFRSF10B, CCL22, JAM2, KIR3DL1, PROK2, DSC1, VEGFC, CD86, GDF7, ASGR2, SEMA7A, NECTIN2, WNT7B, NTF4, TTR, CD274, EFNA2, BDNF, PYY, CD40LG, ADORA2A, VIP, AVPR1A, IL34, AREG, NPPC, KLRB1, PLAUR, IFNA10, GHRL, KIR2DL1, CCL24, FGF1, RARRES2, KNG1, ACVR2B, SCT, CALCB, PNP, UCN2, SELE, PENK, GUCA2B, ANGPT1, TNFSF13, FSHR, LEFTY1, GH1, PDGFD, CEACAM5, TNFRSF10C, CCL11, PTH, THY1, TNFSF12, RLN3, FGF23, CXCL12, CCL17, BTLA, PLXNC1, ROR1, IFNE, EPO, IFNA17, CSHL1, ICOS, TGFBR3, PROK1, NPR2, XCL1, CXCL11, CEACAM8, MST1, DLL4, RLN2, RLN1, PROS1, CD96, BTC, NRP2, FGFR1, NTF3, EFNB2, CXCL10, PTPRC, IFNA13, GDF9, BMP5, EFNA4, PDGFB, CCL19, EPHB2, TNFSF13B, WNT4, GRP, GDF2, FGF9, FGF5, CADM1, IAPP, SEMA5A, INSL6, CEACAM6, CX3CL1, PRL, CD200, MARCO, NOTCH2, CD80, GDF5, PRLH, MTNR1B, APP, EFNB3, NPR3, SEMA4G, CDH1, PDCD1LG2, GAS6, CD47, CD74, MDK, CCN3, CCL28, GP1BA, TNFSF4, HBEGF, FLT1, TNFSF15, TNFSF14, WNT5A, NTRK2, ADM2, HLA-E, RIPK1, EPHA4, SELPLG, DSG2, CLEC2D, BMP3, EGF, CXCL13, IFNA14, IGF2, EFNA5, AGRP, GAST, TNFSF18, NRG2, WNT3, FCER2, BMP2, FLT3LG, IFNA4, CALCA, ACVR2A, EREG, FAS, PTN, ANGPT4, PTPRZ1, TGFA, MSTN, NRG4, NRTN, VCAM1, HEBP1, KLRC2, GAL, NMU, FGFR3, WNT1, FGFR2, CXCL16, BST2, SPP1, ANXA1, CSF3, NRG1, DSC2, RLF, IDE, CCK, JAG2, ANGPT2, KLRG1, PDGFC, MIF, FLG, SEMA3A, SEMA4A, GUCA2A, LRP1, NECTIN1
Column: elife-46349-fig4-data1.xlsx-pvalues_means_filtered-ensembl_a; elife-46349-fig4-data1.xlsx-pvalues_means-ensembl_a
Caption: and average gene expression values are indicated by blue color (see legend on right) (**Figure 4—source data 1**)  Cell phone DB analysis.First worksheet shows the filtered gene names depending on clusters (shown in the figures). Second worksheet includes all the gene names. Related to Figure 4B, Figure 4—figure supplement 4

Genes (369): FZD7, VIP, TNFRSF4, COL17A1, C3AR1, INHBB, CCL11, NPY5R, IL17F, ADORA2A, NGFR, CD209, ADORA1, GHR, PDGFRB, IL4, VEGFC, IGF1, FPR3, SEMA3A, F11R, FZD9, INHBE, CD74, NCAM1, COL11A2, EPHA7, CXCR5, FAS, FGF10, AGTR1, ERBB4, TNFRSF25, ACKR4, TYRO3, IL36RN, COL4A3, IL15, ROR2, RXFP2, PLXNB2, COL13A1, TGFB3, ADCYAP1R1, CD40, DSC1, KIR2DL3, GHSR, FGFR4, FZD3, CD72, BMPR1A, IDE, EPHA3, CD80, FZD4, EPHA1, FGFR1, SELP, GPR19, SEMA3F, INHBC, PLXNB3, IL25, TNFRSF14, TEK, FSHR, CXCR2, CXCR1, CD22, CMKLR2, COL4A6, FGF7, IL17C, LAIR1, EPHB3, CXCR4, IL36B, TNFRSF13B, WNT1, CXCR6, EPHB4, GRPR, GLP2R, IL36A, CCRL2, NOTCH2, CD8A, EDAR, COL5A1, SEMA7A, GLG1, RXFP1, COL4A5, FPR1, AGTR2, TNFRSF10B, MRC1, CRHR2, COL6A2, COL5A3, PDGFD, VTN, HLA-C, FLT4, ICAM4, COL27A1, ICAM2, VCAM1, EPHA2, SIGLEC10, LAMA3, FASLG, CD1D, CD34, COL14A1, AXL, MIF, MPL, NPR3, HLA-E, JAM3, IGF2R, CD44, CGA, TNFSF10, FBN1, IL6, IL38, LGR5, NPR1, COL18A1, PTGER3, TNFRSF9, COL28A1, NOTCH3, EPHA4, GPR37, HLA-A, NOTCH1, CEACAM8, TGFBR3, CCR1, CD6, IL20, FZD6, VEGFD, PTN, PRR3, COL8A2, CCR4, COL12A1, TNFRSF13C, LTA, COPA, LEPR, COL5A2, COL1A1, LILRA4, DLL1, CCR5, PVR, DSC3, PTH1R, NTRK2, FZD5, NPFFR1, TNFRSF1B, TNC, LGR4, FZD1, NOTCH4, TNFRSF10D, GUCY2C, STAR, TGFB2, C5AR1, XCR1, VEGFA, NMUR2, SORT1, ALK, COL6A1, GPR37L1, HCRTR2, MDK, NTF3, FZD2, INHBA, NTF4, PILRA, IL2, CD28, NPY4R, CCL2, HRH1, CDH1, MC3R, GALR2, NPPC, FN1, SCGB3A1, PLA2G2A, CCR3, MRGPRX2, ICAM1, SIRPG, IFNA2, GALR1, NPR2, CD244, ADORA2B, NAMPT, PTGIR, NPPA, CSF1R, EPO, CD86, TBXA2R, CD200R1, COL11A1, NTRK1, EDNRA, PTH2R, DDR1, CXCR3, BDKRB1, SEMA3C, THBS1, TGFB1, AGER, PTPRS, GFRAL, TNFRSF1A, LHCGR, FAM3C, TNFSF13, DSG2, OSM, COL26A1, PLXND1, IGF2, EFNA5, HCRTR1, EPHB2, COL9A2, EPOR, COL9A1, CX3CR1, SCTR, TNFRSF17, NTSR1, FGFR2, WNT3A, COL16A1, LIF, COL6A5, LTBR, SELPLG, COL19A1, ITGAL, ACKR3, COL3A1, COL6A6, EGFR, NPY2R, NPY1R, TNFRSF12A, PDGFRA, EPHB1, PRLHR, EPHA5, TNFRSF8, FGF5, TTR, CR2, IAPP, CSF3R, SPP1, COL8A1, PDGFB, PDCD1, NECTIN3, MST1R, WNT5A, KIT, KLRC1, PGF, DSG1, CLEC2D, C5AR2, MADCAM1, SIGLEC1, EPHA8, IL11, PROKR2, CD36, VEGFB, IL15RA, CD226, C3, CCKAR, KLRK1, MS4A4A, PLXNB1, TNFRSF11B, CD47, GALR3, FLT3, MET, IL24, COL2A1, NGF, ADORA3, TNFRSF18, MRGPRX1, SELE, MC4R, RIPK1, EFNA2, MERTK, VIPR1, CCR10, COL4A1, BAG6, PPBP, APLNR, MC5R, FGF2, ACKR2, CRIPTO, KISS1R, EDA2R, NECTIN1, CTLA4, IL10, CRTAM, ADIPOQ, NTRK3, CMKLR1, BDNF, NRG1, INS, CSPG4, EPHB6, F10, HGF, LGR6, PRLR, CEACAM1, FLG, ERBB3, CCR7, AVP, IL17A, COL15A1, LAMC1, CD27, GRN, NMUR1, CALCR, CCKBR, FGFR3, ICOSLG, PODXL, COL4A2, CD46, HLA-B, IL36G
Column: elife-46349-fig4-data1.xlsx-pvalues_means_filtered-ensembl_b; elife-46349-fig4-data1.xlsx-pvalues_means-ensembl_b

Paper: PMC6650247
